Paper: PMC10588107 (part 2 of 6)
Gene lists read by software from the paper's tables and supplementary files (Rummagene). Names were converted to human gene symbols, whatever the organism studied; row order is not kept.

Column: 12915_2023_1728_MOESM1_ESM.xlsx-TableS1-Unnamed_12
Genes (291): SLC12A1, AGT, CCDC181, EXOC6, FEZF2, WNT5A, FCER1A, ALDOB, COBLL1, SIX3, CLEC5A, FHL1, KRT20, PLAAT2, ATP11A, DSTN, PSAP, BMI1, ASF1B, TEAD1, CD79B, H2BC4, TMEM135, CTNNB1, GALNT12, C3AR1, CD19, LY6S, ATP5IF1, SPRR1A, TYROBP, IL1B, SLPI, KRT12, FCGR3B, SNRPG, DGKH, SIRPA, ID2, COL5A2, HIPK2, SPARC, CEP112, BRAP, C3, THY1, PTPRCAP, FFAR1, IGFBP5, SLC16A2, CAMP, PDLIM7, CAMKV, BRCA1, EPS15, CA10, FOSL1, CXCL6, ATP8B1, PLVAP, CA2, APLN, CPA1, BOK, MPZ, CELF6, ATP6V0A1, DIO3, KCNMA1, CHCHD10, RPL12, CDH5, PLET1, MEST, CRX, MUC1, CD24, CD14, KLF15, VCAM1, DALRD3, GJC1, CYBA, APOE, SPON1, BAIAP3, ANKRD7, ARHGAP20, GCG, GCM1, FUT9, SPINT1, BMP1, CD34, PECAM1, FABP5, APLNR, KCNF1, BZW1, GYPC, CXCL2, AKR1C1, DMKN, KRT19, AFP, TUBB3, MYOD1, CNN1, KCNK13, KDR, TM4SF4, KRT8, NKX6-1, TG, EZR, OLFM4, CSN1S1, KPNA4, SOX2, AQP6, FZR1, HHEX, KIT, CD3G, CALM1, CD8A, INHBB, ELF1, SAA2, TPSAB1, IGFBP7, DLC1, BTG1, ENG, TBX2, NPY2R, CLSTN2, SH3BGRL3, S1PR3, FILIP1L, BCAM, KRT17, BEX4, NR1I3, SFTPD, MITF, FXYD4, ITGB1, ADCY2, CCDC136, SCN7A, CD9, GSTM1, CD44, IL3RA, CD3E, GJC2, MMP2, CSPG4, UNC5B, LTF, CCR3, CYP24A1, RIIAD1, GP1BA, UPK1A, KCTD11, ABCG4, FBLN2, PTGDS, IGF2, ARHGAP18, PODXL, HHIP, BCAS1, MAGI2, CORO6, NKG7, IL4R, CDCA3, PLP1, NT5E, ADGRL2, VWF, BASP1, CALCR, VEGFA, ARPC2, CKMT1A, COL1A2, CD300LF, IL6, SLC5A2, MMP1, CXCL14, SLC2A1, GMPPA, PAX7, PDE1A, LGI4, ATOX1, KLRK1, CERK, TMEM86A, BGN, FCGR3A, CLEC7A, ERRFI1, EGR3, IFITM1, CAPG, RPLP1, HLA-DQA1, CHRNB3, TREM2, CD1E, CD151, CLDN10, LAMB3, APOLD1, H1-2, PIK3C2A, TLR9, FASLG, WNT7B, EPHB4, AIF1L, CLDN4, MCM5, GPR88, MCAM, ALG8, AMOTL2, SLITRK6, CADM1, SCART1, UCHL1, C5AR1, KCNAB1, BLVRB, PTPRC, BACH2, EGFL7, NTN1, FRZB, C1QB, COL6A1, FUT4, MGP, SERPINB5, GATA3, COL11A1, REG4, CCL3, CD86, EYA2, CCNA2, APLP1, ANKRD34B, NPTX2, BMP15, IL5RA, CD82, LAMB2, LCK, NRP1, AMHR2, ALB, F13A1, EPAS1, CLU, ESPN, SPCS1, ISL1, ACP5, LMO7, HLA-DQB3, KRT18, GATA2, H1-0, GPRASP2, CD81, SELL, LHX1, NNAT, FAS, FXYD6, NFKBIZ, KRT14, ITGAX, TPH1

Column: 12915_2023_1728_MOESM1_ESM.xlsx-TableS1-Unnamed_13
Genes (289): CSN3, FCGR3B, FAS, THSD7A, HCK, PPP1R14A, CORO1A, ECRG4, TPSAB1, EXO1, ACTN3, ITM2A, CD47, B4GALT4, LARP1B, PTCH1, AJUBA, BATF3, ZNF747, FLT3, CD160, SLC17A7, UPK2, CRABP1, THY1, FCGR2A, GPT2, YWHAH, NT5E, FCER1A, BCHE, LAMC3, FFAR3, BASP1, RUNX2, BMPR1A, ITGB1, HLA-DQB1, ADH1C, MPZ, CPNE4, P2RX5, JAK2, TMEM40, BCL11A, MCAM, TRPA1, MYO9A, APP, HHIP, ADAMTS12, GJA1, ANXA3, MIA, ATP1B1, EPX, STAR, CHGA, FBXL7, RBFOX1, ARHGAP22, ALCAM, HIVEP2, CD8A, OLFML2A, ENTPD2, C1QC, ALDH1L1, HPGDS, CALM1, UPK1A, COL1A1, CPA2, DRD4, CD3G, TMSB10, TPSD1, HEY1, LDB3, SPINK1, CCL3, SST, DEFB1, BMP4, DOCK6, CITED4, C1QA, DDX4, ENG, CD2, TP63, GTF3C1, CHN2, NR2E1, CNN1, BRCA1, IL4R, ETV6, ADORA2A, ABCA13, ANXA2, GPR50, KRT5, DUSP1, COL8A2, ALOX5AP, FBXO27, MYL9, DAZL, FOXL2, PECAM1, GP1BA, INMT, KRT8, POU5F1, SELE, FOSL2, MOXD1, TCN1, GPNMB, AFP, CAPG, ILK, MB, VCAM1, DGKZ, PLA2G7, FOXK1, HAND1, FUT4, KRT17, BOK, GNB3, FLT4, INS, FCGR3A, PDPN, CLDN16, FSTL3, GZMK, RUNX1, RGCC, FLVCR2, SELL, ATP6V1H, DAW1, ATP1A2, CCR1, IGF1, VEGFC, ERO1A, PPARG, ZEB1, CDH5, CDH1, KNL1, CD34, NECTIN4, ATP1B3, CALB2, APOA1, CHRNA3, H2AX, GPIHBP1, PROM1, RPS16, CD84, LAMA4, AMBP, TM4SF5, CD27, CYBA, LY6S, LY9, MAF, ENO4, KRT15, ATP2A2, ITGB3, CLSTN3, S1PR2, ANPEP, CKMT1B, GLS, ARPC3, MEST, CALCR, FCER1G, CCDC33, RPLP1, GRM5, AKR1A1, RAMP1, TOX3, GRIA3, EPHB4, HLA-DRA, HMGN2, ARHGAP31, CD36, ZFPM1, CCDC80, STARD13, LRP2, LGMN, CP, ALPL, CRLS1, FYB1, CD109, IL1B, APOLD1, CNN3, OSM, BSG, PLAT, CORO1C, NRSN2, NCAM1, DCN, VIM, CD247, EDNRB, COL6A2, SLC23A2, FABP4, CD19, RNASE1, NCALD, HES1, ASCL2, PITX3, NR1I4, WNT2, ITGAM, C5AR1, ADGRB1, KRT23, SFN, PKIB, ASS1, DSC3, CD80, KIT, CPNE8, SPCS2, GUCA2A, CALD1, SLC24A3, SLC13A3, POSTN, CD74, MEIS2, EGFR, CLSTN2, MFSD6L, JAKMIP1, FZD7, ATP2A3, LGALS2, SIX6, LEF1, ANO1, SLC1A3, KRT3, CD6, HNF1B, MUC1, KRT14, CD4, APLNR, CDH3, TLR2, ASIC2, L2HGDH, GLTP, CADPS2, CTSH, PCLAF, NANOG, ALB, TM4SF1, CD99, SLC39A7, ABHD4, CD209, TPO, TRPM3, PTPRC

Column: 12915_2023_1728_MOESM1_ESM.xlsx-TableS1-Unnamed_14
Genes (284): IFITM3, IGFBP5, LIPA, ALDH1A1, NOTCH3, ELF3, DNAH10, KNL1, BACE2, VCAM1, CD8A, MYD88, DPEP1, S100A9, CD22, PDZK1, ENC1, PTPRC, ACVRL1, UPK3B, CD247, NEBL, GNRHR, CLU, CXCL5, FOLR2, FABP4, CAPZB, KIT, BHLHE41, FOLR1, OSTF1, UPK2, CD34, SIGLEC1, IL3RA, CCR5, CD63, NEFH, CPB1, ITGB1, ZNF536, DNASE1L3, FTL, PLVAP, GNG13, PODXL, IL6, DBI, ZEB2, NASP, GZMB, NOS2, CST8, GPR119, ADAMTS6, FOXP1, COL12A1, MYH11, ESAM, DHCR24, FGB, ITLN1, HIGD1B, PCSK1N, BLNK, BRCA1, TSHR, GSN, MCTP2, SHH, CREB1, APOA4, CSF3R, CLEC1B, FCER1G, PROM1, CLDN10, ABCA6, SIM1, KRT19, COL4A1, FXYD6, ARHGAP29, ANPEP, ZNF506, B2M, ABCG1, C1QB, CXCL2, CCR1, MED10, TUBB2B, GRIN2D, ALCAM, IDH3A, RHEX, NCR1, S1PR4, CCL20, GEM, FZD9, COL2A1, HSPB1, PRDM16, MS4A1, CCDC39, CDC73, FFAR4, CD86, GPR17, TP63, AGAP1, AQP8, KCNJ10, G0S2, DYNLRB2, CAV3, SLC16A9, CAV1, CRABP1, CAPSL, MRC1, BSG, CD7, HLA-G, CSN2, PLD1, ITGAM, HEXB, HNF4A, PHGR1, PRF1, AVP, SERPINB4, PMP22, CASP8, DKK2, CD14, ARHGEF15, HLA-DRA, CALB1, PECAM1, ERBB2, PRKCQ, ENTPD2, ASCL2, CD9, DES, HRH4, CH25H, KLF1, CD300C, PSAP, TACSTD2, FMO2, RGS4, COTL1, CAMK2D, CNPY1, FBXO2, SPRY1, MAFA, THY1, FOXP4, TNS1, MIF, LUM, BRCA2, ATP5F1C, GFI1B, ADM, GPRC5B, ATP5F1A, MCAM, GRAP2, ANGPTL2, NCAM1, MYLK, C1QTNF12, HEY1, ARHGAP6, LY6S, SPINK4, TXLNB, CIDEA, GAPDH, LYVE1, SLC12A2, SOX9, PRKCG, NGFR, GP9, LAMB3, H2AX, PLP1, SDC1, AQP1, LGALS7, PRG3, RGCC, NT5E, ITGA4, EPSTI1, ALDH6A1, ID1, LMOD1, KIAA1586, ITGB7, CD44, FCGR2B, APOC1, CRHBP, CLSTN3, ITGA2B, AKAP4, MRTFB, LDB2, HLA-DRB1, ALOX15, CST3, IGF1, CNTNAP2, LCN2, ICAM1, LGALS4, ARHGDIG, STMN4, ICAM5, CNTN4, OLFM1, CASR, CHN2, KRT14, ALDOC, FGFR1, B3GAT1, COL1A2, CYB561, AFP, SSR4, CLDN19, TESPA1, RPS23, CASP3, APOH, ADAM12, RAC2, F2RL1, SRGN, BIRC3, APOLD1, IGFBP7, DMBT1, RPS16, ATP6V0A4, ANXA2, COLEC12, ACAA2, C4BPB, NES, ATP5PD, PDGFRA, CD40, SLC26A11, TPSD1, EDNRA, CPNE5, CD2, SCUBE1, FLT3, CSF2, CD6, DDX4, DHX35, RGS1, FGA, CDH2, CTNNB1, APOE, DCDC2, CAB39L, FABP7, CD1C

Column: 12915_2023_1728_MOESM1_ESM.xlsx-TableS1-Unnamed_15
Genes (274): DES, CSN3, KIT, BRCC3, TTF1, SLC12A6, HLA-DQA1, TIMP3, CCL2, PSMG1, IL3RA, GNG11, DUSP4, PLIN2, LHX2, IL5RA, CDKL1, CCDC60, AGT, KDM6B, DPT, MYCT1, IGFBP5, NT5E, TOP2A, CFAP263, DMPK, COPRS, SLC29A4, PHF10, SOX2, FCGR2C, ENO3, NES, DIXDC1, CAST, FSCN1, ATP5F1C, ARG1, AFF3, SLAMF1, RPS4X, KLK1, ICAM1, INPP5D, VSX2, TSPAN15, DCN, FUT4, CD2, JSRP1, TXNDC5, BLNK, PTPRC, PROM1, EFNB2, CEACAM8, SH2D1A, MME, MYH7, ATP6V0E1, HJURP, MGP, DPPA3, GHR, RGCC, APBB1IP, SLC39A6, ALCAM, DST, KLHL11, SOCS3, ACVRL1, GADD45B, TYROBP, THBS1, IL2RA, KRT5, ANXA5, PECAM1, PRAP1, GATM, CSF1R, NANP, ARHGAP24, MUC1, ATP5MF, SLC2A4, CITED1, LILRB4, BCAT1, RGS13, ATP5F1B, CBFA2T2, KCNE2, EGFLAM, LHX6, ITGB3, ACSBG1, DCDC2, VCAM1, GAL, NOG, ACADL, AMBP, PAX3, LGMN, CNTNAP2, CADM4, FFAR2, GRN, SCX, TNF, EMX1, BHLHE22, ENG, CD8A, GRIP1, KRT14, CXCL13, CALCA, S1PR5, RGS16, COL6A1, MAPK1, CCR1, HEPACAM2, APOL1, DEFA3, SLC17A3, LIMS1, CD163, KCNIP3, PFKFB2, CALM1, NOTCH1, TUBB4A, CLDN3, GNAT3, MXD1, CCL3, GNAS, STAT3, PFN2, ITGAM, OXR1, ALDH1A1, GJB2, PIP, ITGAX, RPS23, FCRL6, CSTL1, EPCAM, KRT15, NSG1, BCAR3, GLI2, CLEC4C, ITGA9, ITGA2B, AQP3, ECRG4, ABTB3, KDR, CD4, CXCR4, PLBD1, CD55, LYVE1, CLDN8, NCR1, PML, CPE, SPI1, CD24, CD22, CLU, SELENOP, HCRTR2, PTGDS, CD47, ENTREP3, SALL4, NEBL, SERPINB3, ITGA4, HLA-DRB1, CCBE1, TESPA1, DMBT1, COL22A1, RASL11A, DNAH11, FGF5, IL4, CTRB1, CDH1, DKK2, OSR2, ANTXR1, UPK3A, CSDC2, ITIH5, SLAMF7, AQP7, AKAP8L, LY6E, DPP4, IL18R1, PTMS, PTCH2, ZFP42, CELF2, KLHL41, C1QC, IL24, CYTH3, AQP11, ARHGEF3, TFRC, ARAP1, MIOX, FAT1, PHYH, PLD2, TCP1, ATP6V0A1, CACYBP, FGB, ACTA2, PF4, ATP5IF1, AQP1, SRGN, VWF, FERMT3, SLC4A11, COL3A1, FXYD2, MAP1B, TNFRSF9, CASR, OGN, CLEC10A, MCAM, SMOC2, TUBB, DCLRE1A, GNGT1, MYL9, APOE, NKX6-1, HSPB1, NCAM1, GRM1, KNL1, LAMC2, SCN2A, HOPX, CLEC3B, APRT, B3GAT2, COBLL1, HLA-DRB5, CAVIN2, TRPV1, NKG7, CCL20, CTSK, CSF2RA, CCRL2, NEGR1, PNLIPRP1

Column: 12915_2023_1728_MOESM1_ESM.xlsx-TableS1-Unnamed_16
Genes (272): ATP5IF1, ALOX5, FLG, GLI3, LGMN, RGS13, PAH, SELL, EFNB2, ANPEP, PAX8, AGPAT3, PDE7B, IL4R, GRM5, FXYD2, CSF2RB, MYLIP, RPS4X, CD44, TBC1D10A, COL6A2, CTRB2, MESP1, GP2, XBP1, C3, PTCH2, CCL22, CACNA1A, TP63, PTGIR, DYNLT5, ASNSD1, LHFPL3, CD2, EHD2, OGT, ARF4, FAM3D, LY6S, IDO1, MME, PCNA, NAAA, PTPRC, ALPI, CXCR4, LYVE1, CIMIP2C, FUT4, CD80, LGSN, TSC22D1, GMFG, BYSL, SLC18A2, SLC34A1, HLA-DRA, CDH11, DEFB1, TTR, KIT, COX4I2, CREB3L3, CPLX1, DCX, IRF6, CD14, CD79B, BEX2, MCAM, GNGT2, MGP, GAST, SLC36A2, INSR, HTR2C, PIP, FCGR3A, CHN2, CD300E, CBLN2, DCLK1, SLC2A12, DUSP5, ARF1, KRT20, SCGB1A1, EPAS1, JUNB, COL4A2, P2RX7, SLC22A7, NES, CD58, LTA4H, S100B, MEST, CD40LG, AREG, GSTT1, GJA4, IVL, ITGB1, CLEC1B, BGN, DCTN1, CXCL5, COL1A1, CD96, TRPM6, FOXO1, CD164, ARHGEF26, CCL2, SLC47A1, MARCO, S100A6, EZR, ITGAM, RASD2, BCL2L10, PIEZO2, SERPINE1, IGF2, CHD4, OPRPN, RELN, YBX1, SMN1, ERO1B, KRT14, CCRL2, GJB2, PACSIN1, ATL3, ITGAX, ADGRL4, AQP7, POU3F3, NAPSA, CD6, CLMP, IFITM1, AGRN, FLT1, ADAM21, IL3RA, DNAH12, MSRB1, SKAP1, DMKN, ACTG1, KLC2, OBSCN, ENTPD2, GPM6B, SATB1, COL15A1, ATP5F1D, CD34, IL1B, PROM1, ANG, PDPN, BST1, DRC2, NECAB2, CD27, VCAM1, S100A4, RHD, GATA2, CD9, GZMA, MS4A2, CDH1, IL21R, LILRA4, CD55, GYPC, NR1I3, FFAR3, IGSF1, ARAP3, CD24, ATP6V1A, NFKBIA, BEX1, NT5E, ASAP2, TERT, CCDC80, HCN4, CEACAM8, THBD, PLEK, FFAR1, ITGB3, PF4, CCL14, IGFBP7, PSMB8, GNG13, CPLX3, TYROBP, SPI1, NKX2-2, DCUN1D5, BOC, CORIN, DACH1, F3, LDHB, MUC5AC, NPR3, NXPH2, BCL11B, PRXL2A, APOC3, PECAM1, PDGFRB, CCR1, CST8, FGF13, TPM1, ITGB2, HSD17B1, CD19, PNMT, WFDC2, FBXO32, ID2, CCND1, BRIP1, DPT, CCDC181, DMPK, CSF1R, HSPB1, KIF13B, KRT18, SYNE1, NEUROD1, CD37, S100A1, PCSK1, SERPING1, MDFI, COPZ2, SOX9, NEBL, THY1, CCL20, SOX17, CAPZB, SNAP25, SLC25A5, ATP5F1C, SDC1, IGFBP2, ADAMTS1, CASP3, ITGA9, FGG, BCL6B, C3AR1, FOSB, TBC1D4, CEBPD, KBTBD11

Column: 12915_2023_1728_MOESM1_ESM.xlsx-TableS1-Unnamed_17
Genes (261): HADH, CSRP2, HPGDS, LOXL2, CD37, C7, CLEC10A, CD68, IFIT1, CCL2, CCND2, CST3, CTSL, COL1A2, NDRG2, PKM, PF4, PKHD1, EHD2, TP63, GCG, CD4, TTC36, COL1A1, P2RY12, BTLA, ID1, ANXA1, VTN, PDCD1, KCNH2, CST7, ATP5F1D, FXYD3, MFAP2, BEX1, LY9, ISL1, AQP4, EGFR, CYBB, MRC1, BCAM, CCR2, MYOZ2, CD200, ITGAX, TRA, MME, ENPP3, CDHR1, PCP4, PENK, CCDC33, GGT1, VPS37B, KRT8, BCL2L14, PLEK, EDN3, BEX3, TNFSF4, KRT15, B3GAT1, HSD3B1, LCN2, AFAP1L2, MRPL34, NR1I4, CD8A, PGK2, ZG16B, CCL3, CD82, ADORA2A, PGC, PBX1, SLC18A2, DNAH3, PECAM1, IL13RA1, SGCD, FCGR3B, LY6S, COX4I1, ITGAM, ESPN, SOCS2, IL2RA, AVPI1, AGPAT4, SCRIB, CFP, CLDN4, COX6A2, ARAP3, LYPD3, SLC12A2, GJA5, CD27, LHB, APCDD1, TBX1, UCHL1, TPSAB1, LSP1, GAS6, PDE3A, IL4R, CTNS, CACNA1E, SOX5, RBP1, LILRB4, FBLN1, DLG4, HES1, CDH2, JUNB, CALCRL, SERPING1, GPX7, AZGP1, CCK, SLC22A8, EFNB2, SULT1E1, CMTM5, DIABLO, BIN1, KIR2DL3, HRH1, FRZB, SOD3, CD177, CCR7, SLC18A3, CEACAM3, FST, ETS1, STC1, FOXP4, SIGLEC7, KRT7, PRSS23, PTPRC, BEX2, ADGRL4, TFRC, THBD, FXYD2, IL17B, DGAT1, EFEMP1, ATP6V1E1, OLFML3, CLEC1B, EPHA1, RHOH, PDGFRA, PTGDS, NGFR, PNOC, PAX7, CD14, EFNA5, CD2, SCD, CCDC81, CDH1, CD34, SLC31A1, CD24, MATN4, IGF2, BACH2, ICAM1, FKBP1B, DSC3, KIT, SPARCL1, NCAM1, HEXB, DNPH1, ASCC2, CIMIP2A, GBP2, BIRC3, BUB1, TEK, IGF1, CD53, VIM, BIN2, DEPDC7, GJA1, OSR2, DNER, ADH1A, CPE, HLA-DQA1, CXCL1, RGS16, ARHGEF28, CTRC, CACNA2D3, ANXA13, KCNB1, NOCT, COL5A1, MGP, PLG, LGMN, EPAS1, CD83, MS4A2, TYROBP, ITGA2B, SEMA3B, NEUROD1, CCL24, VCAM1, ARHGEF15, IGFBP7, AKR1A1, CWH43, CADM1, IRF2, FRMD3, AHNAK, IL1R2, SMN1, PDGFRB, LTBP1, INHBA, FCGR3A, POU4F3, THY1, TYMS, MARCO, ASB4, GZMB, NPY, ITGA4, CCRL2, NR2F6, SATB1, NFKBIZ, CD72, TNFRSF19, ATP5PB, FABP4, IFITM2, GDF15, PRSS1, ITGA2, LRRC57, PLVAP, ANXA4, RAPGEF2, NRG3

Column: 12915_2023_1728_MOESM1_ESM.xlsx-TableS1-Unnamed_18
Genes (259): PDE10A, GJC1, DCSTAMP, HSD11B1, ARL14, CCL3, PRDX6, GGT6, FHL1, DPP7, GCNT2, ASS1, ADPRHL1, ITGAX, ATF3, MCAM, KRT5, CEACAM1, RAMP1, ARRDC4, MAML2, CYB5A, FAS, PECAM1, SLC30A8, KCND2, ZFPM1, AOC1, KIR2DS1, PTPRC, ABCB1, TCP1, CTSB, CD8A, MRC1, CD38, DDR1, SOX17, EPCAM, FBLN2, UCP2, PSAP, DPP10, FBXO33, CLEC4C, CD44, PHOSPHO2, GPM6B, CDH1, EPHX2, GJA1, CD177, MEGF11, TLR8, SOX10, GZMH, C1QA, IL17RB, NEUROG2, FGD2, HBEGF, KCNB2, MS4A2, RANBP3L, MC1R, CASZ1, CTRL, CYP4B1, HTRA1, MGP, SMN1, GJA4, SPRY1, PDLIM3, CD2AP, CCT3, ALCAM, TPSD1, OSM, ADCYAP1, EHF, BAG3, SLC6A3, HSD11B2, C1QBP, CCDC71L, PCDH15, COL3A1, DLGAP1, APOA1, BUB1B, CCN2, PTPN14, FLT4, SDC1, FCGR3B, NRGN, SLC26A4, H3-3A, MYH11, CACNB1, BRAF, NCOA2, TNFRSF13B, CDHR3, NCOR2, EPHA1, CD200, GABRA1, CELA3A, FZD9, ATP5PB, IHH, CAV1, TNNT3, AVPR1A, MME, DSCAML1, ARHGEF15, PTGDS, ABCA3, COL1A2, BHMT2, ATG16L1, ARHGAP21, RARRES2, CD68, SLITRK2, SLIT2, HHEX, MEST, ITGB3, PCLO, ABCC8, INS, PF4, FCGR3A, BTG1, NRG3, CLEC14A, DPP4, OXCT1, DHX32, ANPEP, IFITM3, KRT6B, CD14, DEFB1, CD46, GALNT9, CD24, CCR7, ETHE1, TPT1, HPGDS, GSTA4, ENTPD1, SUSD2, CD86, MET, CDH12, FUT4, SAT1, BMP15, CCDC39, TP63, CITED4, TMEM26, CLEC2B, SOX2, IL5RA, ZIC1, STMN2, LY6S, HMGA2, PLD4, CD37, RUNX1, NOS3, ARRDC3, BAX, RAB11FIP3, RAP1B, CASP3, BLCAP, DNASE2B, GIMAP1, IRF6, FABP4, CGA, XCL1, IGFBP4, TRPM7, MED12L, MFAP2, HLA-DMB, SLC4A10, GABRP, NGFR, ICAM1, ADH5, SPARC, GJB3, CEACAM5, CDH3, SERPINE1, HES4, SLC9A4, CADPS2, PTN, PDZRN4, ATP13A5, MMP13, CD40, FOXJ1, CLIC4, AGTRAP, CFLAR, ITGAV, GFRA3, SOCS2, SIRT4, SPATA31F3, ADAMTS2, PLA2G1B, BDP1, ATP5MC1, OLR1, APOLD1, NAT1, GSTM1, CACNG5, LMO3, NLRP5, RPRM, CCL11, MAP2K4, SELL, CRABP1, FYN, ADAM17, HACD1, EML5, KRT14, THY1, LILRA4, TYROBP, ALDH1A3, COL6A1, GP9, KRT7, DNAH5, LRRC26, CDKN1C, GLUL, AMOTL2, CCL4, ITGAM, VCAM1

Column: 12915_2023_1728_MOESM1_ESM.xlsx-TableS1-Unnamed_19
Genes (248): CHCHD10, MCAM, ANPEP, TRAT1, CAMK1D, HTRA1, CD59, IL6R, KLF5, CD40, GZMK, KCND2, APOB, PRM1, HNF1B, UCP1, GALNT5, TP63, GJA5, BDP1, TAGLN, FGF1, MLLT3, CD55, MET, CD72, OLR1, APOA2, FBLN5, COL1A1, PER3, SLC30A3, ELOVL2, ERBB4, CHN2, CEBPA, PTN, ALDH2, NKTR, BARX2, ASPH, CLDN4, S100A6, GDAP1, GHRL, GRIN3A, ABCG2, FCGR3B, CLEC9A, NECTIN2, CCR2, ID2, SLC12A2, ITGA1, ARX, CDH11, PTPRC, BOK, PPP1R14A, EMP1, ASIC1, NELFB, SCGB2B2, BID, MS4A7, HSPB8, CD80, ELAPOR1, MTA1, CYP11A1, GGT7, ZIC3, TNFRSF12A, INHA, UROC1, CD14, SPARCL1, SDHA, RASD1, KDM3A, EBI3, TPT1, IL18RAP, SLC1A3, MPO, CCDC40, DNAJC3, TCP1, KCNE1, DACH1, CACYBP, NPDC1, CLEC4G, DTX1, SELENOP, SLAMF1, IFITM10, MYO15B, CCT4, PLAC8, EPHB2, SERINC2, NGFR, CAPG, MYF5, ISL1, TEK, BRCA1, GFPT2, GABRG2, CD33, CDH3, CDKL1, ITGA2, SLC38A1, SLC4A2, IGF2, ICAM1, CBARP, CPXM1, FAS, PRKG1, HOXB2, CKS2, COL4A1, TNFRSF13C, BIRC2, CITED1, DCN, SLIT3, CALCR, PPM1J, CTHRC1, SEMA5B, C1QA, MGP, BCL11B, CYSTM1, IL25, SLITRK6, LMNA, ATF4, CUZD1, NF1, SLC9A7, CELA3B, TAFA1, PCK1, MEIS1, S100G, LGALS7, PLVAP, CLEC4A, DNAH6, GREB1L, CD177, BNIP1, ATP5PD, DUSP23, LAPTM5, CKMT2, THY1, CD38, EMCN, TIMP3, ATP5MC1, SLC7A11, PCDH15, PDE10A, CSF1R, FABP1, CFAP126, HLA-DMA, PDE6B, CD52, CHD8, ASF1A, RPL10, TUBB, GP1BA, CADPS, ALCAM, POPDC1, AEBP1, MANF, LIF, KIR2DS2, ASCL1, IGFBP7, ANGPTL2, TIMP2, CDH13, GARIN1A, CD48, MYL9, NT5E, SYT13, KCNMB2, PELI1, COL9A1, NEU4, CACNB4, CHST2, PF4, CTSC, SERINC3, CAV1, SELL, DYNC1I1, TESPA1, SLAMF7, PRKCB, HMGCL, SCYL2, NECTIN4, ITGA9, SLC34A1, MS4A3, RASGRP2, CLCA1, ADCYAP1, GSTO1, CD24, TM4SF1, H2BC4, PSCA, GABRA1, MARCKSL1, MEN1, CLDN10, IL2RA, BICC1, TRPV4, FZD9, SMAD3, NOTCH1, STOX2, ETV1, ITGA4, RGS13, CD34, KNG1, ACP5, KIT, CCL5, CD63, ESR1, SLC13A1

Column: 12915_2023_1728_MOESM1_ESM.xlsx-TableS1-Unnamed_20
Genes (244): MLANA, MYLK, SOX10, MEF2B, ATP1A1, OCIAD2, COL1A2, GSN, MRC1, RARRES2, PTHLH, CD24, SLC18A2, CAV2, ITGB1, CITED2, LMO4, SCN9A, IL4R, C3, TPM2, ECE1, IKZF1, GLUL, GPBAR1, CD151, NKG7, APOA5, PTGR1, NCOR2, BAALC, MEIS2, ID2, DMKN, ACTC1, BEX3, ASXL3, ANXA1, CPT1A, CLEC10A, LY6S, AIF1L, NOTCH1, SELENOP, B3GAT1, IL17B, HSPB1, NRG1, RAX, PDGFRB, NANOG, RNASE1, CDKN2A, CTSG, SRPX2, PDCD1, BTF3L4, CCDC60, TENM1, CACNB3, IGFBP7, ATP5IF1, FXYD6, ASIC3, DEFB1, DPY30, PYGM, MUC13, SLC12A4, BPIFA1, IL13RA1, AHR, AQP1, MTOR, ELAPOR1, COL4A2, MAD1L1, CTSD, CCL13, GLS, RBFA, C1QC, SH3BP4, AKAP13, CAMK4, ST6GALNAC5, FASN, EFHB, TEK, GNG5, CD33, CERS6, CDKL1, COCH, GALNT6, DPEP1, HSPA5, MFAP2, MUSTN1, SLC4A1, CCL22, KCND3, WFDC1, CXCL17, PTGDR2, SLC4A5, TAGLN, FBXO32, CYCS, PLEK, SLC6A1, CRB1, MPL, EBF3, MITF, CDH11, TFRC, FUT4, EHF, EMP1, TIMP3, CD40, MLLT3, CASP3, PENK, KIR2DS5, PTPRC, HOXC9, CMTM5, GRID2, BCL11B, IL18RAP, IFNGR1, ATP5MC3, IFIT1, PRM2, CX3CR1, GIP, EFNA3, FUT9, CENPF, ALOX5, TYROBP, APOC1, BMI1, SLC13A3, FGFR2, CEACAM1, HDC, CDH18, HLA-DQB1, DPYSL2, ITGA1, EYA4, CALHM2, TTR, GAD1, SLC30A2, CLNK, SELP, MME, RGS13, PROC, CCDC141, ITGB6, ACP5, CYGB, FBLN5, SLAMF1, NPR3, CD5L, SNX8, FLNC, PRR16, AFP, F13A1, SLC25A4, CLDN3, CD9, ANPEP, NCAM1, COX6B2, CD52, CFAP52, MFGE8, DAD1, SMIM11, CSF2RA, FHL2, PLK3, ATG12, RNASE3, VWF, BTG1, SLC18A1, CDH13, CACHD1, KCNQ1, DNAJB1, XCR1, CCR4, CNBP, TTF1, ALCAM, FDX1, KRT14, IL2, CD74, PLA2R1, TCP1, CD5, TGM2, KRT7, CDK4, HSPB8, CSPG4, THY1, HSPB6, BMP2, UGT2B7, CD63, PF4, CLEC7A, PDPN, KITLG, ITLN1, CLDN10, NKX2-1, TNFRSF13B, GSAP, CD19, CLDN19, KCNJ1, MAP7D2, APOD, CLEC4M, BIRC2, FABP2, HBEGF, PDE6C, TAFA5, IL2RB, LGR5, LRPAP1

Column: 12915_2023_1728_MOESM1_ESM.xlsx-TableS1-Unnamed_21
Genes (237): DPEP1, CD33, HSPA2, CALD1, ANLN, PTCRA, CEACAM8, BMP2, ID3, CPVL, IL2, ENHO, FABP4, SLC17A1, KHK, IFITM3, HMGA1, MGP, SMIM38, NUCB2, CMTM5, COL5A2, MIER3, JPH2, SLPI, IGF1, GSAP, IER3, GATA2, ENG, UNC5D, PDGFRA, FGFR4, ASAH1, ARL4A, CXCR4, PRKAR2B, RGS10, AP3B1, PMEPA1, GAD2, KCNJ8, DAP, IGFBP5, CAMK4, CRBN, COL23A1, MAD2L1, MEIS2, TBX18, ADD2, VCAM1, APOB, ATG7, SOX2, NOS3, KCNAB2, CDKN1C, CD9, CREBL2, CLEC4A, CD19, RCOR3, EVC2, NID2, PAQR5, AAK1, ALCAM, SLC25A29, COL5A3, CACNB4, FABP6, RGCC, TH, SLCO2B1, NCAM1, HNF1B, FFAR4, SOSTDC1, CD5, BPIFB1, FMO2, CCDC80, DUSP19, DPT, CMBL, CD52, BACE1, MAOB, NUDT8, VIL1, FAM124A, ENKUR, TSR1, SLC18A2, TRIP4, GNB3, ATP5PD, NGFR, CD83, FCER1A, COL3A1, CD3G, DKK1, ST3GAL1, PLD4, TMSB4X, STAC2, GPNMB, PTGS2, CAPNS1, CTSE, KRT19, CDCP1, FHL2, PLXNA4, EGR1, RGS5, GLP1R, GJA4, L1CAM, CLEC10A, CCKAR, MS4A2, WFDC2, LOX, TNFRSF9, KRT17, TIMP3, SCT, AQP2, LPL, DYNLT1, ID4, NRG1, MUSTN1, CHODL, GGH, TUBB4A, CD2, ITGA4, CYSTM1, ICAM1, HOXC8, TAGAP, S100A9, ITIH5, MESP1, PWWP3A, PTPRC, CAPN1, HES1, FN1, ALOX12, ITGAV, SAT2, FYB1, CC2D2A, MUC2, NEUROD1, CFAP53, PARP1, HEG1, SLC7A13, LTBP1, MGARP, PFN1, ITGAX, CCR7, DCAF12, THY1, CDKN2A, KCNN4, CEACAM1, KCNMB1, MYH11, PROM1, LTA4H, SYT2, MFGE8, PECAM1, IRF8, IL33, SRGN, TM4SF1, NPW, PPP1R1B, MCAM, PDCD1, PADI2, HSPA5, CITED4, CNOT8, BGN, AKR1A1, CDH6, ZNF385D, DRC2, ITGA5, CROT, ITGAM, KIR3DL1, CABS1, C1R, IL3RA, ETS1, PYGM, BDH2, FGF7, PCDH15, FBXO7, LGALS1, IRF7, CDK4, TPM2, CD72, CACNA1B, CENPA, CFP, SPN, CCL22, BMX, CREG1, ATP1B1, CDKN1B, CTSS, MLANA, CD53, SP100, TNFRSF17, MMP7, CITED1, CLDN4, NOTCH3, NLRP5, CCL7, CD247

Column: 12915_2023_1728_MOESM1_ESM.xlsx-TableS1-Unnamed_22
Genes (227): THBS1, PTPRZ1, EDRF1, CRYM, NEFH, MUC1, NTRK1, CD52, ALAD, KRT18, GNG13, GPD2, LMO3, CEACAM5, LAMA2, EPCAM, RAMP3, MTF1, PAX3, CA13, PPP1R9A, SSTR1, CDH5, ASIC1, PXN, CBS, LAS1L, CDH9, TBXAS1, LGI3, HPGDS, MLLT3, COL6A1, HAS1, CNIH3, CCDC81, LRRC52, ESAM, ANLN, APOC3, PERP, IL3RA, BMP6, STC2, IL1RN, KLRC1, CCL3, DLL1, CHCHD10, FBXO44, CD8A, CLIC5, NFE2, GM2A, ALCAM, CRELD2, FGG, CHIT1, DEK, CD55, CCKAR, IL33R, CCDC146, CACNG2, CEACAM8, LUM, IGFBP6, EIF1, RGS1, DMD, LRIG1, RNASE2, DRAM1, APOC1, ICAM1, TBX3, CTSE, CNR1, SMCP, SLC4A4, CADM1, ZIC1, NDUFS2, GNG4, IL1R2, C1QTNF3, C1S, FRZB, BPHL, TNF, CSF1R, TFCP2L1, MYL9, KLF3, NHERF2, LY6S, GJA4, TSC22D2, IL2RA, PLXNA4, GP1BB, YAP1, CD28, IFITM3, GLP2R, TYROBP, LAMA4, CEACAM1, MAFB, GJC1, KRT20, AMOTL2, CLDN3, SELL, CD247, TPBG, ZIM3, ATL2, TFAP2A, DCSTAMP, ATXN1, CD37, PITPNM2, SLC28A1, FILIP1, CAMK4, ENTPD2, PAX6, MIA, LGALS3, IGFBP2, GNB3, HLA-DRB1, SLC26A4, CST3, PRSS12, BMP7, CD24, ANPEP, FHAD1, CLDN1, GOLPH3, DGKA, ATP5PD, CNP, COLEC11, CDCP1, NCAM1, FZD2, APCDD1L, VWF, CLDN11, ITGB1, FUT4, PECAM1, ROM1, TEK, LAMA5, MCAM, CCKBR, NT5E, CD74, CD226, CFAP61, DYNC2H1, CYBB, ITGB4, TAC1, PROX1, HSD11B1, RGS7BP, PTPRC, MSI1, CD22, SLC8A1, TMEM98, GYPC, ATP1B3, ITGB2, KIR3DL2, CYP26A1, FCER1A, BTNL9, CRHBP, CCR3, GJA5, CASP3, BMX, CFP, BRINP1, ATP5PF, DEFB1, PAX7, CD93, UNC13C, NGFR, CKS2, KIT, PLAC8, CCR6, CXCL12, CD200, TNFRSF9, TTR, MS4A1, MYH6, SNTB1, FAXDC2, CD86, CD34, DCAF12L1, POU5F1, LMOD1, CACNA1H, DUOXA2, SCAMP5, SNX6, TFRC, PIEZO1, MAD2L1BP, MYH11, SIX4, KCNQ2, EPHA3, CYTH4, RUNX1, FMOD

Column: 12915_2023_1728_MOESM1_ESM.xlsx-TableS1-Unnamed_23
Genes (222): CLEC1B, HEBP2, HAMP, HLA-DPA1, CKAP2, SPI1, GJC1, ZDHHC18, SNAP25, LRRC7, IMMT, CASP3, PLAU, DNASE1L3, BAZ2B, FGF12, CD24, COX20, COL4A1, VCAM1, MAD2L2, NT5E, ALKBH1, CCR7, ASPA, CDK6, DUT, SMIM14, APOH, DCXR, CD28, SCN7A, HTRA3, PCBD1, ATP2A1, MYADM, KLRC2, ENC1, KIR3DL3, CD80, CDKN2A, CD68, GNG13, CFP, KLF6, TPSAB1, APLP2, ITGA2, B2M, ERP27, LATS2, DND1, CITED1, IGFBP7, FCGR2B, ERBB2, DAB2, CD151, SPARC, PMEL, PTGER2, NKX2-5, FABP4, CD3D, CCND2, CALML4, CETN2, ITGA4, JAG1, KRT7, IRF3, DAPL1, PHLDA2, TGFA, CEACAM8, PCSK1, DIO2, AKT1, LDB3, COL18A1, ACTA2, HIF1A, DALRD3, ATP5MF, H2AP, CD19, DPPA3, LPCAT1, CTSL, GPC4, TFRC, NEFM, SCT, CSF3R, RIPOR2, UNC5A, ITGB1, PRKAR2B, CD3E, FXYD2, CD83, ITGA2B, CD164L2, GPR179, FOXI1, CSPG4, ABCG2, JAK1, CAV1, CARHSP1, MYLK, CSTB, RAC2, CELF2, GRM5, SOX4, FLT3, PYGM, FLOT2, COL4A3, CACNA2D1, CD55, HEXIM1, LAMC1, RBPMS2, MAP3K7CL, GPSM1, KRT19, TGFBR1, CALB1, FBLN1, NTRK3, CAPN13, IL33R, COX17, LARP1B, LUZP2, CALU, BMP6, CCR2, SIX1, MPZL2, THBS1, NFIB, TPM1, FOXJ1, RASGRP1, GNAT3, MYL9, SCN2B, FRAS1, TSHR, GSTT1, ACYP1, TNNI3, PLD1, IFNGR1, SAG, IL7R, APOC1, IFI27, KDR, EPHX2, EFNB2, LMO3, BTNL9, TIE1, CATSPERZ, PECAM1, EIF4A2, SERPINB5, CLDN4, C3, KCNQ3, TSPAN11, SLF2, WFIKKN2, RASGRP3, AREG, MEDAG, HEYL, LDOC1, SMAD1, SOD2, CCN2, PTPRC, EPB41, CACNA1E, MUC4, CD33, GLYAT, SRGN, SULT1C2, NTM, ATP6V0E1, SLC2A9, IPO13, PROM1, GP2, CLDN5, PNLIPRP2, LAMA4, PLET1, IL2RB, KRT18, SP8, TFF3, CDH5, CD69, GSTM3, VAMP1, FRZB, ADCYAP1, IFT20, SOX10, PRG4, COL6A2, MUSTN1, CNTN4, TREML1, C1QTNF1, MECOM

Column: 12915_2023_1728_MOESM1_ESM.xlsx-TableS1-Unnamed_24
Genes (215): HEXIM1, GSR, ECSCR, RETNLB, RRP12, TLR4, ITGB7, SERPING1, GADD45G, SPI1, CD3E, SAMSN1, NTSR2, CD276, CCR5, BTK, GP2, GHRL, CLU, TLR2, CFP, C7, TNFRSF9, CD3D, ITGA1, GRIA3, TYROBP, CNN3, CLEC4D, CASP3, COL1A2, ITGA4, ATCAY, GAL, CD74, FXYD7, SLC6A6, DCLRE1C, IGSF6, LEF1, RARRES1, NICN1, SLC16A2, CACNA2D2, KRT19, FDX1, CKAP2L, MUC5AC, DNER, RDH12, CEACAM1, DBI, MAP2, CACNA1I, ARG1, SELL, CYC1, SFN, COL6A3, NKX2-5, TFF1, ATP5IF1, S100A13, PTHLH, WSCD2, KIR3DS1, PIP, GUCA1A, THBD, SERPINI1, FZD1, HHIP, THY1, KHK, KRT5, EIF4E3, ITGA6, PROM1, STAT3, TNFRSF8, CD44, TP63, CHGB, MYOCD, TMEM119, RBP4, LIMS2, POMC, PLTP, HMGA1, MYOG, GABRB3, TMEM61, CDC42, PLK4, DNAJC6, CLEC10A, BSCL2, BOP1, COL4A1, TNFSF10, DNAH6, COL15A1, FABP4, IGFBP6, PTGR1, ATP2A3, SPATA33, TNNI3, APOM, FBLN2, PERP, LONP2, BGLAP, CALB2, TSC22D1, HLA-DPB1, WT1, PITX1, EGFL7, NFIC, CLEC4E, CCDC30, LGALS3, LAMB1, SPARC, SLF2, APLNR, ALAS1, HLA-DQA1, CNTN5, YAP1, SOX9, CRYAB, XYLT1, CAT, IRAG2, MFNG, CIB1, CD24, C1QTNF1, B2M, UCP2, CD70, HABP4, ALKBH2, EPB41L2, MCC, ITGB2, CD27, BBLN, CDH4, CD63, MARCO, CYGB, FSTL5, VWF, DDX28, SHD, LRP10, VWA5A, NPNT, CD34, PLAC8, KITLG, SLC34A1, CGNL1, IL32, GRM6, NGFR, OSR1, AQP7, PTPRC, EEF1G, TPM2, DOCK6, MGP, FBP1, ICAM1, UCN2, LAMB3, DPP4, SMAD5, SNAPIN, TAC1, ILK, GJA1, COX4I2, RETN, CFH, FAT3, CASP7, LYPD6, CSTA, CD72, COL4A4, CLCNKB, RBM20, ATP5ME, CD69, LCN2, ITGAX, ENTPD2, EFHD2, PAX6, KCNN2, CAV1, STK40, GPR119, TGFB3, FN1, MYLK, HLA-DRA, ITGAM, KLRD1

Column: 12915_2023_1728_MOESM1_ESM.xlsx-TableS1-Unnamed_25
Genes (204): SERPINA1, IRF6, PPARA, PCLO, LOXL1, EIF2S2, RGCC, KRT5, CFL1, BTK, IL3RA, CCL5, ITK, CD9, COX6A1, IL2RB, CD36, CLIC5, CD70, ARL4C, TUBA4A, C7, LIMCH1, ITGB1, EPHB1, GFPT2, CLEC4G, STX1A, PDGFRA, NKG7, S100A7, BIN1, TNF, CDC42EP3, VCAM1, CD3E, S100P, TPH1, CCN1, HS3ST2, CNR1, ADGRB1, HAP1, ACTG2, PDZK1IP1, MEGF10, SLC36A2, DDX50, ITGAX, THBS1, THBD, CLEC4D, BBX, VWF, CAMK2N1, CXCL16, SIX1, GBP2, SYCP1, TASOR, CDH1, CTHRC1, NECTIN4, COL1A1, KRT19, SLC17A8, TGFB2, PITX2, CHN1, KLRC1, RNASE4, ALDH1A1, ANGPT2, DIPK2B, NCAM1, CTSB, DCXR, CD3G, ETV6, KRT20, SIAH1, FKBP5, EFNA1, CAVIN2, ME1, PDCD1LG2, KRT8, CDH8, PLIN2, COL4A5, MAEA, DPCD, MEIG1, LTB, HSPA12A, KRT7, ANO2, CD4, MAOB, SELENOP, MGAT5B, GSTA1, FGA, GALNT14, CTH, TRIM63, TPM4, ATP5PO, DKK3, HHIP, AQP3, ENHO, SFXN5, SHOX2, TFF2, CRYBA1, UNK, PRSS23, LAIR2, GAL, FMN1, GRID2, KIAA1217, CCDC54, NNAT, GEM, NT5E, TLR2, ARL4A, PECAM1, F13A1, TYROBP, EPB41L5, SLPI, ABCG2, ONECUT2, TMPRSS11E, LCN2, PYGB, CNPY2, CCR7, CASK, IAPP, SELP, MYH9, ITGA7, DLC1, SMIM3, KCNC1, VGLL3, CNTNAP2, DEK, AXL, PAX6, CD38, MUC5B, POMT2, GHSR, UNC93B1, CD72, DIPK2A, CTXN1, INSRR, HSPB6, CCL20, SLC22A6, ARG1, CLEC4E, DPPA2, CLDN1, CBR1, NEDD4, MID1IP1, KLK3, TSPAN13, LHFPL6, ADIPOQ, CALB2, MYH11, MEF2D, PARM1, AQP2, NR4A2, DNAJB1, CALCRL, DNASE1L3, KITLG, LRRC17, LRP5, CCKAR, NEUROG3, IQCF1, SMIM24, COL4A2, CHD5, LDB3, ACE, MYOCD, LIPF, EPB42, NIPSNAP2, CACNB1, ITGAV, ETS1
